Paper: PMC7844208
Gene lists read by software from the paper's tables and supplementary files (Rummagene). Names were converted to human gene symbols, whatever the organism studied; row order is not kept.

Column: Table_2.DOCX-0-Target
Caption: lncRNA-target pairs identified by LncRNA2Target had a normalized binding free energy (ndG) above −0.02 (**Supplementary Table 2**)  Click here for additional data file
Genes (10): CCL2, CCL3, CSF3, CXCL10, IFNA1, IL10, IL2, IL6, IL7, TNF

Column: fbioe-08-582953.nxml--Official_gene_name; fbioe-08-582953.nxml--Cytokine_target
Caption: We identified a total of 24 cytokine-lncRNA relationships using LncRNA2Target (**Table 2**)  The most significant lncRNAs associated with COVID-19 cytokine storm cytokines, accompanied by lncRNA target prediction analysis using average ndG valuesIL-2IL-6IL-7IL-10CSF3TNFαIFNγCXCL10CCL2CCL3
Genes (8): CCL2, CCL3, CSF3, CXCL10, IL10, IL2, IL6, IL7
